Source: Rummagene, which extracts columns of genes from supplementary tables. Genes are given as human symbols even where the study used another organism, and not in the table's order.

Genes (228): PEX26, ADCY9, KCNK1, CCDC188, DCTN1, ARHGEF2, VWA7, NISCH, RSKR, ALKBH5, MPP1, MAN1C1, STEEP1, ST8SIA1, DHCR24, CAPRIN2, ANKH, SMG5, USP31, DCUN1D2, JADE2, DCAF8, AP1B1, HPCAL1, ADAMTS5, SMCR8, TYRO3, PVR, WDTC1, FXR2, SYVN1, FGF5, TMED4, SLC35F6, SYT12, ATG13, MPRIP, EZH1, IQCC, NXPE3, BLTP2, PISD, HID1, MMS19, CLEC16A, ARHGEF17, TSPYL2, BCAS3, RGP1, BACE1, ST8SIA5, FKBP4, LYNX1, PPP1R16B, KCNJ11, FBH1, PIP5K1B, ZBTB4, PDP2, FAM53C, BICDL1, KCTD14, MAN2A2, DENND4B, TLL1, PRPF19, ABCC8, ZDHHC11B, CLCN7, UPF1, PHTF1, IFFO1, C14orf132, PFKFB3, KBTBD11, SPATA2, GALNS, LARP1, TPD52L2, SRPRA, WIPF2, SNX19, SORBS1, IPPK, STK11IP, CADPS2, SRP68, DPH1, PI4KB, FOXRED2, DGCR2, RNF123, KAT2A, RBFOX3, PER2, POU6F1, OTUD7A, ATXN7L2, TRAK1, SPTBN4, MIGA2, RNF26, MAP3K9, MSMP, SIK3, GPN2, SRRM3, FLCN, CXXC5, KMT2D, HDLBP, LYSMD4, HYOU1, EXOC3, C6orf89, PIGL, CLUH, SIK2, SYNDIG1, C2CD2, FLT3, SSH1, ANKRD52, KNDC1, KIF1A, TMEM201, DPP9, IRS2, FRMD5, CPEB1, KLF13, VIPR1, TMEM120B, VPS11, ATG2A, RSPO1, TMEM25, MKRN2, L3MBTL1, SLC25A25, MED9, VPS13D, AKAP1, PLCH2, SH3PXD2A, NPTX1, ELMO2, GRID2IP, NIPA1, GALNT12, POFUT4, RCBTB1, TPPP, ARHGEF11, NCKIPSD, NCOR2, ABCF2, ADO, TMEM178A, KCTD21, TONSL, GALNT9, HDAC8, NOP9, CIT, SUPT7L, UBOX5, CLN6, TEF, TRAPPC9, BSDC1, MINAR1, MAN2B2, ZBTB7A, MON1B, ZDHHC5, KAZN, FAIM2, NFE2L1, UNC13B, TRIM52, STK35, FLII, LRRC38, ING5, SYT2, WIPI2, CBX7, CLPB, AVIL, PLEKHA6, SLC9A1, FURIN, USP2, TOM1L2, FREM1, CDH22, MAPK8IP3, ZNF875, FOXK1, SETD6, GMEB2, NFASC, ABCC5, ADCY3, CABP7, VAMP1, AARS1, CALCOCO1, DGKQ, MTNR1A, RPS6KA2, AKAIN1, PLEKHD1, MICAL2, IGFL4, GJB3, LPIN1, ZSWIM1, FEM1A, ACAP3, VPS53, ZSCAN31, HR, CNTN6, GLG1, POLA2, MYADM
Column: 12031_2015_641_MOESM9_ESM.xls-Sheet1-Unnamed_20

Genes (150): QSOX2, PCDHB5, SP1, WBP1L, CTDSP2, EIF4EBP2, CPSF2, RNF216, SLC2A10, TEX261, GABPA, TOB2, CTCFL, SFRP1, ATG14, RNF182, PHF8, NHLRC3, ANKFY1, HIF1A, FADS1, ORC2, ST13, ACOX1, KLF3, ZNF780B, BAZ2B, AQR, TTC4, BCL2, TP53BP2, CEP85, KCNE1, TCF12, LCA5, VPS26C, CACHD1, ZNF460, EPB41L5, NRP2, MSANTD4, ZHX2, ABTB2, PTCH1, PLXNB1, MID1, FBN1, UBE2G2, ABCA1, GGA2, PKN2, ARNT, HK2, EBF3, PELI2, RBBP9, TRIM4, FHL1, GLI3, CHST3, SMU1, GNA13, ZHX1, GINS3, NFATC3, DHTKD1, TMEM167B, OPHN1, FZD7, LHX1, APPL2, POLH, NUP98, NCAPD3, PRND, MAB21L1, MDC1, TULP3, RIPK1, BARHL2, ESRRB, GPAM, DNAAF9, SGCB, H2BC21, SFT2D2, TVP23B, COX15, TMEM192, G3BP1, GIT2, POFUT1, SGPL1, TAB2, ROCK1, FGFR1, ADCYAP1R1, COL2A1, SSR1, DPF3, NHLH2, YES1, FEM1C, CAPN2, TIPARP, ZNF740, NUP214, ZBTB3, H2BC5, TFDP1, AGO1, CYB5D1, ARIH2, GLI2, MCM9, ATF7, SMYD4, MAX, LHX5, ZBTB25, RP2, ARSD, PIAS3, ZNF557, NFIA, PPP1R17, ZBTB40, ZNF217, FZD1, EI24, LMAN1, DCLK2, ZFP3, ZDHHC2, DENND4C, SMAD9, ZNF423, LIMA1, CARD8, ZNF655, PBX3, WASF2, ACO1, POU2F2, ARRDC4, SS18, SDE2, STAG2, CDH1, MAPK1IP1L
Column: 12031_2015_641_MOESM9_ESM.xls-Sheet1-Module11

Genes (149): ZNF557, HIF1A, MAPK1IP1L, BCL2, EPB41L5, AQR, PKN2, SMAD9, GLI2, NFATC3, KLF3, YES1, TFDP1, VPS26C, DPF3, GNA13, NHLH2, DHTKD1, SS18, MID1, NCAPD3, LCA5, RP2, CACHD1, ABTB2, RNF182, TAB2, POU2F2, SDE2, H2BC21, TTC4, LHX5, ARIH2, APPL2, FZD7, CHST3, GLI3, PBX3, ORC2, CDH1, LIMA1, COX15, EBF3, GGA2, TULP3, ARPIN, NHLRC3, ST13, HK2, TVP23B, ARNT, PCDHB5, MDC1, ACOX1, CEP85, SGCB, SFRP1, SFT2D2, NUP98, PELI2, UBE2G2, ZDHHC2, TCEA1, ATG14, SLC2A10, CYB5D1, WBP1L, SP1, TMEM192, ARSD, AGO1, FEM1C, TIPARP, RBBP9, TP53BP2, H2BC5, LMAN1, GABPA, SMU1, GIT2, GPAM, SSR1, TMEM167B, WASF2, CPSF2, PTCH1, NFIA, TOB2, GINS3, MAX, TRIM4, PLXNB1, STAG2, FADS1, ZHX2, FZD1, ZBTB25, PIAS3, MSANTD4, ATF7, NUP214, RIPK1, EI24, SMYD4, ADCYAP1R1, SGPL1, CARD8, PPP1R17, CAPN2, ZNF740, DNAAF9, ARRDC4, DCLK2, ZBTB3, BAZ2B, PHF8, TCF12, ZNF217, MAB21L1, POFUT1, FBN1, ACO1, EIF4EBP2, ZNF780B, KCNE1, FHL1, PRND, DENND4C, FGFR1, G3BP1, ZNF423, NRP2, ZHX1, ZFP3, ESRRB, TEX261, ZNF655, POLH, OPHN1, COL2A1, BARHL2, QSOX2, CTDSP2, RNF216, ANKFY1, ROCK1, ZNF460, ZBTB40, ABCA1
Column: 12031_2015_641_MOESM9_ESM.xls-Sheet1-Unnamed_22

Genes (880): SLC2A8, CFAP68, NEIL2, BCAS1, FNTB, TMEM140, GALK2, KCNE3, HINT2, PAMR1, GSTO1, RGR, CRIP1, NDUFAF3, PADI2, ICOSLG, HDDC3, SDF2L1, WNT6, CREM, HMOX2, HSPA2, TPM2, TP53INP2, ANXA3, ABCG2, CLYBL, TNFSF13, SLCO1A2, KLK6, GIMAP6, PHYHD1, NDUFA7, PRDX6, HLA-DPA1, TFEB, LDHD, RAMP3, FN3K, SIRT2, SMPD1, SURF4, SCAMP2, TMEM14C, ACTC1, GABBR1, SHH, ID3, RNF130, S1PR5, PPIF, APOC1, TM7SF3, MYH14, SHISA4, CASP9, TANGO2, MADCAM1, ZSWIM7, ARSG, A2M, ACSF2, ARL6IP4, CCM2L, CFAP410, ABCA4, KXD1, DUSP5, LCN8, GIPC1, SDHC, GPIHBP1, ENO1, PGM5, SDSL, ICAM3, ADCY2, TUBG2, AQP1, MYRF, GABRA6, CRADD, HLA-DMB, FAM221A, MRPL19, HHATL, MORN5, ENTPD2, NUDT22, MAP3K11, SYCE3, F5, PI16, ID1, CYP27A1, SLC39A8, SLC25A18, GJB5, CHADL, TMEM54, ADA, HPN, CRYBB2, PYCR2, SLC31A2, GMPR, HHIP, S100A1, E2F1, DIO3, COX17, DNAJC25-GNG10, APOL1, PCYT2, NFKBIB, HSPB8, PPP1R14A, TTC1, SIRT5, GOLT1A, SPP1, OPALIN, BCL3, PLCD1, SOX10, KBTBD3, OLIG2, EAF2, G0S2, KCNK4, DEGS2, SFTPC, CYB5R2, SNX3, PTF1A, C10orf95, ZNF576, PCCB, CTSL, LRRC23, RAB7A, MRAS, AZGP1, MUSTN1, PCBP3, SLC48A1, TNNT2, SPHK2, MYO5C, SELENBP1, U2AF1L4, MIA2, SPMIP6, KCNS3, GCLM, ASPHD1, RAB26, PDXK, GIMAP4, MVP, HLA-DRA, RNF167, TMEM205, SPRING1, MAPKAP1, ATPAF1, ADORA2B, INSYN1, PLXNB3, LCN15, PRDX1, IFIT3, DMAC2L, CPT2, LMOD1, TACO1, LPAR6, OLIG1, NDUFB8, RTF2, CTBS, CCR10, OAF, PLPP1, ST3GAL4, ACTG2, SNED1, FBLN2, AMPD3, AGPAT2, GNPTG, GDF1, HS1BP3, IZUMO4, ENTPD1, SLC14A1, PNPLA4, TRAF3IP2, DDT, ATF3, CEBPB, SMIM29, DOK7, ASPNAT, P2RX7, HSD11B1, TOM1, HLA-DRB5, F10, TLCD1, RLBP1, MOBP, QRFPR, ALOX5, PLA2G5, TMEM219, FOLH1, HIGD1B, DHRS7, NDUFA3, CRYAB, HERC6, PPP2CB, DGLUCY, COL24A1, NTPCR, LDLRAP1, TAF10, RRAD, SGPP2, GCAT, SLC25A20, SEMA4D, RBPMS, BAALC, RTL8C, FBXO7, CIB1, CCL19, FABP6, ATG4C, AP5S1, ACYP2, MICOS10, GLDN, RHBDL3, ADIPOR1, TMX2, MXRA7, ARRDC2, ACBD4, TRAPPC6A, PC, MFGE8, ICAM2, RAB9A, SCLY, LMO2, ODAD3, DGCR6, CYREN, COXFA4L2, SNX24, BGN, HMCES, PTP4A2, MSRB2, STXBP3, TSR2, SELENOM, MICOS13, MX1, KLRC2, FUNDC1, EFHD2, P2RX2, GIMAP5, CA8, MYCT1, MTHFS, BTD, NOL3, RASL11A, DYRK4, IRAK1, C1QL2, GMFG, ITM2C, DTNBP1, TMEM50B, HLA-A, VWA1, RASL12, MT1G, SGMS2, SLC39A12, CTSZ, ZCWPW1, NHSL2, TRIM54, MRPL55, POMC, CMBL, IMP4, TNFSF10, FANK1, AKTIP, SHROOM1, TSPAN7, MGST2, LGALS9, RHOG, PRR13, GBP1, MCF2L2, FAHD2A, CHST7, KCNJ8, ZC2HC1C, FOXO4, DCT, CD59, SPINK2, GSTZ1, OMG, DYSF, LSR, TNNC1, TESC, SELENOT, HPS1, CLDN11, IFNGR1, TMEM204, DBP, FUT1, SHD, CIAO1, RAD23A, MCAM, SPEF1, FKBP2, ZMYND12, TCFL5, MYBPC1, SPOCK2, SEC22C, RERGL, MRPL50, PTGES, CABP1, FA2H, CA2, TTC12, HRCT1, EMILIN3, CBR1, APOL3, TK2, CCDC3, TMLHE, MAG, CCNI2, CNP, COA5, C11orf52, HSPB7, RHEB, CHCHD4, BSG, FGFBP2, LMF1, ITM2A, SLC5A11, COX4I1, THBS4, CLDN9, PPCDC, TMEM42, HEBP1, PHKG1, MYL3, TM4SF1, C1RL, ACO2, NDUFB9, SAT1, CIMAP3, DEXI, MAP6D1, DDRGK1, ISCU, MT-ATP8, S100A4, RHPN1, IGSF1, NUDT6, GIMAP1, TMC6, HAGHL, APEX2, HLA-DMA, UGT8, SMOX, NRIP2, SPR, BOLA3, CD9, DHRS4, CTSD, ZDHHC24, MAPKAPK3, SNX21, MRPL16, IFI6, RMND5B, CITED4, CRLF1, SECTM1, BSPRY, MRPS22, KIF1C, FDX1, PIGT, ADIRF, EDN3, TCN2, SH3BGR, PORCN, CFL2, POPDC3, CYB5R1, PEBP1, RRAS, GJB1, P2RX4, BST2, RHBDL2, NDUFV3, TIMM10B, OCEL1, HCN2, TM4SF18, PDK2, PARP3, DCTD, ABHD12, TAGLN, ANGPTL2, NEU4, MAL, SNTA1, JOSD2, MFAP4, STIMATE, TSPAN31, CTDSP1, PEA15, FMO3, PSRC1, BTC, KIAA2013, APOE, SQOR, TMT1B, COX4I2, AURKAIP1, MAP4K2, MRPS18A, STBD1, CKMT2, STXBP6, GLTP, THEM5, ACTA2, CDK18, PEX7, FXYD5, PHLDA3, SLC27A5, ASS1, TRIP6, GCA, LHPP, CPM, IRF6, HDDC2, SQSTM1, EFCC1, RAB4A, SFT2D1, FECH, GALR1, ENPP2, ASPA, UPP1, MOG, AKR1C3, CCNO, MNDA, CD55, CNDP1, FARP2, PLLP, GRB7, NR1D1, PLP1, SOX8, EFHD1, OASL, FHIT, EVA1C, CARNS1, LAP3, SURF1, TRADD, CAPN3, MFAP3L, CLMN, NDUFS8, PLPP2, SLC44A1, GALNT16, IFI27, LY96, COASY, ECM1, ISG15, FAH, FGF1, CDADC1, PLAAT3, POLR3H, PRCP, CHI3L2, FASTK, SOHLH1, LTC4S, SLC25A33, CBLN3, RSPH1, CDC42EP1, TMEM63A, ABCA7, ARL2, MAPK3, CMTM5, PGF, TNFAIP6, RBKS, TBC1D15, BCL7B, TRPT1, PEBP4, SERINC4, LAMTOR4, RTKN, CCDC127, APOC2, SBDS, ZFP57, LGR6, COX7A1, NAA38, CD74, CISD3, SIL1, PCBD1, UBE2F, ERMN, NKX6-2, ITGB4, APOD, NT5DC1, VAMP3, ATP6V1E2, IGFBP3, SLC15A3, EPS8L2, LIMS2, ABHD6, BMP4, CLPTM1, HDAC11, NKX2-2, REEP6, ATPSCKMT, SPI1, NENF, PHGDH, KIF5A, S100A6, RASGRP3, KCNIP3, OTOS, HLA-DPB1, SYNGR2, RAPGEF4, SEC14L2, SDCBP2, TRIM41, MSC, RNASET2, FAM162A, DNASE2, SAR1B, OAZ2, TPD52L1, NINJ2, ZNF511, CIMIP5, LGALS3BP, ISOC2, GCSH, PYCARD, CHPT1, CCND3, ENHO, PLAC9, GJC2, GGTA1, CCDC13, DBNDD2, LACTB2, EVI2A, PSAP, IDNK, SPX, HLA-DRB1, GFAP, ETFRF1, CARD11, ENPP6, KCNIP2, MPC1, LURAP1L, KLK7, OLFM1, MRPL2, MRPL41, MYL9, OXLD1, SERTAD1, ABCB1, SVIP, LRPAP1, SLPI, CD22, FAXDC2, SNCG, IFIT1, SLC3A2, PIGS, AGFG2, HDHD2, FZD9, HAPLN2, STARD10, NHERF2, NDUFS7, QDPR, PDHB, PHLDA2, TNFSF12, ARHGDIB, SNX1, TSC22D3, HEXB, SOD1, GPRC5B, PRR18, THNSL2, FUCA2, GPD1, IFI27L2, PCCA, NAGS, PAAF1, SUMF1, TTYH1, CLDND1, LAMP5, TMEM45B, NDUFAF1, CLDN10, TNFRSF18, LGTN, CXCL14, SNX22, HCST, CD52, CHI3L1, AMFR, NHERF1, LAMTOR1, TRIM47, CCDC89, GAL3ST1, ELOVL1, MGARP, THEM6, ACOT13, GSTK1, ECE2, ERBB3, C4orf33, GOLGA7, IGIP, TMEM223, LDB3, WFS1, ZNF524, PPP1R12C, CALY, CH25H, KCNMB1, PRODH, EMC2, CHCHD10, ZNF385A, GSTM4, SYTL2, SRGN, MKNK1, STAMBP, GCDH, IL20RA, ALDH1A3, GPX4, DAPL1, OAS1, MINDY4, TCTA, C1orf122, GAS2L1, NCOR2, LPAR1, CMPK2, S100A16, ALG14, GBP2, AIFM3, HABP4, IRF3, DUSP22, LMBRD1, STN1, TNFRSF1A, CST3, IL17RC, SCRG1, CMTM8, B9D1, TTYH2, IGFBP7, FAM120AOS, LAYN, BAMBI, LTBR, BCAP31, POMGNT2, SNRNP25, SYS1, UBXN11, LRRC43, HAMP, VAMP5, DAAM2, CCM2, GRHPR, PRADC1, PTH1R, SGK2, METTL21A, TTC8, MFSD2A, GNG10, DHRS3, RND2, TF, ESAM, NUDT7, LMCD1, VWA5B2, FXN, CCDC28A, PARVB, HSD17B6, RFT1, PPP2R5A, ME1, ANKRD9, GIMAP7, NUDT16, DYNLRB2, HRK, FAM3A, H2AC6, PIR, CCDC69, QPRT, HTATIP2, GSN, TMEM243, THTPA, GALNT15, GRINA, AGTRAP, TMEM109, PNPT1, MED29, CERS2, SLC7A10, LDHB, TM2D1, CNFN, CA14, DPP7, SLC35G2, HERPUD1, ARHGAP22, RNASE1, STAT1, PLEKHM2, MAP7, RNF13, VPS35L, TEX29, FBXW4, ENTREP1, CEND1, CHIT1, CLEC14A, TMEM141, ADAMTS4, TMEM165, GJA4, CAPNS1, CDC25B, JAM2, ITM2B, MBP, SEMA3B, MAOB, B2M, SERPINA3, TEKT4, RPS6KA4, PRAP1, TMEM59, RBP7, NDUFB4, METTL26, ACSS2, CALHM2, PMP22, C1S, TSPAN15, TIMMDC1, SLC25A37, SCGB3A1, EFNA1, TMEM144, C1R, CYS1, SLC2A5, TESPA1, XYLT2, CLEC4G, DNAJA3, TFPT, CXCL16, LST1, RFX5, SNX8, PKM, ACVRL1, PIPOX, LIAT1, CUTC
Column: 12031_2015_641_MOESM9_ESM.xls-Sheet1-Module12

Genes (896): SBDS, KXD1, IL17RC, CD52, CUTC, MADCAM1, TSPAN31, BCL7B, NEU4, CYREN, CLYBL, ABCA4, CERS2, PCCA, PPP2R5A, ACSF2, HEBP1, ZNF524, SDF2L1, TMEM45B, CCDC69, S1PR5, HPN, RHOG, SPRING1, SERINC4, SNX1, DDT, NIM1K, CIB1, TTYH2, MAP7, CEND1, GIMAP7, CDC42EP1, SDCBP2, CFL2, SLC25A33, DMAC2L, IGFBP3, DAPL1, NHSL2, PIPOX, RNASE1, MED29, SLC39A8, ETFRF1, LST1, SLPI, GRINA, CCNI2, HDAC11, WNT6, CHADL, PLEKHM2, HRCT1, TK2, SUMF1, ID3, BTC, S100A4, SMIM45, CLPTM1, ESAM, PTH1R, CST3, GSTM4, PHLDA3, E2F1, GPRC5B, HSD11B1, PHKG1, BSPRY, GJC2, FUNDC1, HSPA2, MCF2L2, AKTIP, MAG, AP5S1, IFIT3, EIF2D, AIFM3, ZC2HC1C, LDHD, ASPA, PRAP1, MAP4K2, SNED1, ANXA3, ENHO, TFEB, MAOB, REEP6, PEA15, DUSP5, ME1, MAP6D1, SGPP2, ATPSCKMT, SHROOM1, SMPD1, SPP1, TMEM229A, DIO3, RAB9A, ACSS2, UPP1, NR1D1, SECTM1, SLC14A1, CCND3, ENTPD1, PLCD1, FUCA2, PRR13, PLP1, KCNIP3, PPCDC, LPAR6, ISOC2, PKM, NINJ2, THNSL2, CKMT2, ABCA7, FMO3, ACP7, SLC44A1, TTC8, DPP7, ABHD12, LRPAP1, TTC1, MICOS13, LGR6, AGTRAP, SQSTM1, SURF1, RTL8C, SNX22, CALY, NDUFS7, NUDT22, RNF167, CLDN11, MPC1, PTGES, TRAF3IP2, NDUFAF1, FKBP2, SHH, UBE2M, KCNE3, PDK2, NHERF1, EFNA1, DOK7, TPM2, RNF13, DCTD, HABP4, MBP, STXBP3, PORCN, NUDT7, TNFSF10, ENTREP1, PGM5, HMOX2, DTNBP1, PYCR2, SEPTIN8, ISG15, ZNF385A, CNFN, GALR1, KCNK4, RASL11A, COX4I1, ITM2C, MRPS18A, CABP1, ARHGAP22, GRHPR, FHIT, FAXDC2, TRIM41, RFT1, TTC12, MAPKAP1, TTYH1, CCL19, SPMIP6, CBR1, HSPB7, ASPNAT, GFAP, SMOX, IFI6, FXN, GBP1, HPS1, PLAAT3, PLA2G5, SGMS2, RAPGEF4, C1QL2, COX7A1, MRPL55, PAMR1, PLPP1, OXLD1, LGALS3BP, SMIM29, HLA-DRB1, TCFL5, MSC, PRODH, IGIP, ANKRD9, GIMAP6, FA2H, CH25H, ZDHHC24, APOD, FANK1, IFIT1, NDUFS8, C11orf52, GOLGA7, CRYAB, DEXI, MYO5C, OAS1, GCDH, UGT8, RHBDL3, THEM6, TACO1, CDC25B, ACOT13, U2AF1L4, KBTBD3, APOL1, F5, RTF2, TNNT2, AGPAT2, TMEM59, SPOCK2, TNFSF13, KIF5A, CD74, EPS8L2, SRGN, ENPP2, LTBR, ATG4C, VAMP5, EAF2, TMT1B, PLLP, AKR1C3, MRPL50, STAMBP, PHLDA2, GCAT, MT1G, SAT1, ZFP57, STARD10, FASTK, C1S, OLIG2, EMC2, NDUFV3, ARHGDIB, GIMAP5, COA5, GOLT1A, ANGPTL2, SLC7A10, GNG10, DPCD, COX17, LDHB, SOX10, TMEM140, DAAM2, FOLH1, FDX1, BST2, ABCB1, RLBP1, HDDC3, HAPLN2, G0S2, ENPP6, POLR3H, OAZ2, RNF130, CHI3L1, APOC2, HLA-DMB, GSN, CD22, GALNT16, ADIPOR1, ZNF576, CLMN, APOC1, LHPP, ENTPD2, PDXK, NFKBIB, RAB26, CXCL14, LY96, SFTPC, SMIM5, MVP, ST3GAL4, DGCR6, LMF1, PEBP4, SEMA3B, SLC48A1, CA8, SELENOM, SIRT5, ACO2, CCNO, ACTG2, PIGT, PPP1R14A, AZGP1, KLRC2, LIAT1, PCBD1, RFX5, BAALC, VWA5B2, NAGS, MAP3K11, SELENOT, PRDX6, CIMAP3, EFHD1, VWA1, KLK6, CPM, HLA-DRB5, SLC25A20, OAF, IFI27, CIAO1, TP53INP2, SMIM24, TPD52L1, PHGDH, RHEB, CAPN3, SPHK2, FN3K, S100A16, TUBG2, CARNS1, PEBP1, CA2, IGSF1, CRADD, CREM, DBNDD2, JOSD2, C10orf95, NAA38, UBE2F, CIMIP5, HINT2, WFS1, FAM221A, STN1, ADORA2B, COX4I2, MNDA, RBP7, PARVB, FOXO4, TF, ID1, TM7SF3, MYBPC1, ICOSLG, ELOVL1, PLPP2, EDN3, HAMP, CEBPB, BCAP31, PLXNB3, MYCT1, CHURC1-FNTB, POPDC3, SQOR, PAAF1, FARP2, MRPL16, SH3BGR, TMEM54, OTOS, ZMYND12, ZSWIM7, DYRK4, TM4SF1, TMEM50B, SDHC, LURAP1L, FAM120AOS, C1R, KCNIP2, SFT2D1, INSYN1, FECH, GJB5, CMBL, ITGB4, TIMMDC1, SLCO1A2, GNPTG, SLC5A11, TM2D1, GALK2, SNX24, HIGD1B, CD9, RBKS, SPX, LRRC23, TAGLN, KCNMB1, TM4SF18, CFAP410, SLC31A2, CHIT1, RAB7A, CALHM2, SEPTIN7, RAB4A, CA14, TNNC1, ACVRL1, ATF3, MYRF, MTHFS, KIAA2013, MYL3, ADA, MSRB2, ERMN, TEKT4, HCN2, LDB3, TMEM42, PCCB, FZD9, SNX8, CCDC3, RHPN1, PRR18, SPR, SURF4, CINP, CHPT1, GLDN, TMEM63A, AMPD3, TEX29, ODAD3, ENO1, IRF3, MIA2, DNAJC25-GNG10, POMGNT2, NRIP2, DYNLRB2, TSPAN7, AURKAIP1, ASS1, SOX8, PSAP, MISP3, ABCG2, SHISA4, SYTL2, SYNGR2, SLC3A2, GIMAP1, CMPK2, DNAJA3, QPRT, PHYHD1, HS1BP3, B9D1, HLA-DMA, BMP4, GMFG, NOL3, P2RX2, POMC, STBD1, MGARP, TRAPPC6A, CLDN9, ICAM2, HSD17B6, CCDC89, UBXN11, QRFPR, H2AC6, PNPLA4, MORN5, HERC6, KCNJ8, MYH14, STAT1, GSTZ1, PGF, CXCL16, SLC25A18, AQP1, TMEM141, DDRGK1, SOD1, NDUFB4, FAHD2A, RRAS, CCDC127, VAMP3, APOE, PPP2CB, OPALIN, COXFA4L2, TFPT, MRPL19, IL20RA, P2RX7, CRIP1, F10, HEXB, SEC14L2, LACTB2, PRCP, BAMBI, RHBDL2, COL24A1, EMILIN3, SLC2A5, CD55, SLC25A48, CRLF1, PI16, MXRA7, RGR, APOL3, LGALS9, FBLN2, FAM240C, HLA-DPB1, CYB5R2, ARL6IP4, CERS1, DHRS3, NT5DC1, CNDP1, MX1, TSPAN15, GBP2, GRB7, SLC15A3, CDK18, ADIRF, RAMP3, THBS4, JAM2, CITED4, SERTAD1, MARCHF2, SLC25A37, SCGB3A1, THEM5, LMOD1, TLCD1, GABBR1, SMIM30, FAM162A, TMEM223, MFAP4, FBXW4, C1orf122, HLA-A, TRIM54, SVIP, TBC1D15, GCSH, RASGRP3, MRAS, SEC22C, DNASE2, TNFRSF1A, MINDY4, RERGL, SPINK2, CHST7, GIPC1, TMEM165, GALNT15, CRYBB2, GJA4, HSBP1L1, RND2, SCRG1, EVI2A, TNFRSF18, HSPB8, TMEM204, MFSD2A, HTATIP2, APEX2, PEX7, SLC39A12, ALG14, ALOX5, NTPCR, OLFM1, SLC35G2, TMEM144, CYS1, PIR, GPX4, TMEM14C, C4orf33, SCLY, RAD23A, TAF10, CASP9, ABHD6, A2M, GPD1, TNFAIP6, SGK2, CYP27A1, MICOS10, B2M, PRADC1, XYLT2, DCT, BCAS1, CMTM5, NHERF2, ACBD4, LAMTOR1, LSR, PCYT2, OASL, FBXO7, DEGS2, HMCES, ECE2, MYL9, ZCWPW1, RRAD, STIMATE, FAM3A, ADGRE5, PLAC9, DHRS4, HLA-DPA1, TESPA1, LPAR1, TANGO2, METTL21A, LMBRD1, COASY, TMC6, IRAK1, GGTA1, NDUFA3, CLDND1, TRIM47, IRF6, SNX21, CTSZ, TRPT1, S100A6, TIMM10B, EFHD2, RNASET2, TCN2, NUDT6, TNFSF12, GIMAP4, HERPUD1, DUSP22, CCDC13, DBP, CMTM8, UNC93B1, ICAM3, CFAP68, PIGS, CHI3L2, LMO2, SLC2A8, GCLM, MAL, ADAMTS4, GMPR, SHD, TMX2, PMP22, MRPL41, TESC, HAGHL, GLTP, FGFBP2, SNRNP25, GSTO1, CCM2, PRDX1, AMFR, CCDC28A, AGFG2, BSG, RBPMS, LAMP5, PYCARD, PTF1A, CNP, BOLA3, BGN, LIMS2, MKNK1, GSTK1, TRADD, TSC22D3, HDDC2, PCBP3, KLK7, NENF, CD59, GJB1, MGST2, P2RX4, SIRT2, IFNGR1, CHCHD4, TMLHE, STXBP6, NDUFB8, ITM2A, SLC27A5, ARL2, METTL26, FABP6, ITM2B, OLIG1, DHRS7, PSRC1, ACTA2, RSPH1, DGLUCY, SNX3, ABHD17A, SNCG, SYS1, GAL3ST1, TMEM109, PDHB, C1QL1, PTP4A2, CLEC14A, IZUMO4, CTDSP1, HRK, TRIP6, MAPKAPK3, HHIP, CCM2L, CLDN10, GABRA6, SAR1B, RMND5B, PPP1R12C, FGF1, SNTA1, FAH, LRRC43, SYCE3, ISCU, SERPINA3, KCNS3, NDUFAF3, SEPTIN4, C1RL, ACTC1, GNG7, NEIL2, LCN15, ATPAF1, IFI27L2, EFCC1, SPEF1, NKX2-2, LCN8, MCAM, DYSF, RTKN, KIF1C, OMG, IMP4, MOG, PPIF, QDPR, IGFBP7, GCA, MRPS22, LAP3, HCST, SOHLH1, S100A1, TCTA, SIL1, LTC4S, GDF1, SEMA4D, ZNF511, RPS6KA4, PADI2, LAMTOR4, TMEM235, CBLN3, PNPT1, LDLRAP1, CCR10, ACYP2, IDNK, HLA-DRA, MFGE8, CDADC1, CPT2, ARSG, CLEC4G, CTSD, ECM1, GAS2L1, TMEM243, SCAMP2, SDSL, NKX6-2, CYB5R1, MAPK3, BTD, RASL12, CTSL, LMCD1, MRPL2, SELENBP1, ADCY2, HDHD2, CARD11, MFAP3L, ERBB3, HHATL, TSR2, SPI1, PARP3, EVA1C, NDUFB9, CAPNS1, CTBS, ASPHD1, TMEM219, BCL3, OCEL1, MOBP, FXYD5, TOM1, ALDH1A3, FUT1, PC, LAYN, TMEM205, NUDT16, VPS35L, ARRDC2
Column: 12031_2015_641_MOESM9_ESM.xls-Sheet1-Unnamed_24

Genes (238): MAP2K2, HAPLN3, C8orf58, VKORC1, EMC10, SLC25A1, HYAL2, ARL6IP6, NAGLU, GNAI2, CARHSP1, WTIP, ZFPM1, RBM42, PFN1, PTP4A3, RPS28, NFKBIL1, RCC1L, SLC39A1, TIMM44, CUEDC1, CLEC11A, APH1A, FAM234A, RASSF1, NANOS3, FAAP20, THAP8, CORO1B, MDFI, SLC43A3, SOX7, ZNF414, NATD1, DRD4, SOX3, PCGF2, CSPG5, NME3, SMCO4, MFNG, NTHL1, NIBAN2, APRT, HEXIM2, TEAD2, SOX15, ALYREF, CDKN1C, USF2, SF3A2, EMID1, CYBC1, HEMK1, PDLIM7, POLD2, BCL7C, CLEC3B, DNLZ, RAB3IL1, CDC34, BOK, TSPAN4, CNN2, C8orf82, PQBP1, LMAN2, CNPY3, PPP1R16A, RAC1, SLC19A1, TMEM102, TUFM, NANOS1, DHRS1, RPL28, THOC6, FPGS, FAU, SLC27A3, NOP53, DTYMK, NODAL, TALDO1, PMF1, ZNF787, RAMP2, PEMT, PRR14, SNF8, TIMM13, SPATC1L, RALY, SLX9, TSPO, TBC1D10A, HPDL, CMTM3, IGFBP4, LENG1, MPLKIP, PLSCR3, CCDC107, YJU2, PLEKHJ1, ASCL1, ACKR3, CD2BP2, TCF15, OGFOD3, TAX1BP3, ZNF703, GPANK1, BCAT2, NECTIN2, EEF1D, ZMAT5, COA4, INO80B, CARD10, BRMS1, SH2B2, FADS2, FLYWCH2, UBXN1, WDR86, INO80E, SLC35B2, FHL3, NME4, SEMA4B, CADM4, GLIS2, CCDC12, UBALD2, CKS1B, PIGU, PUF60, GTPBP6, TM9SF1, PPDPF, OLFM2, SUGP1, PDLIM4, R3HCC1, TMEM120A, RPL36, ZNF408, CENPB, PFKL, PRR5, MPST, ALKBH7, SNRPB, MBD3, SLC25A39, TSSC4, ECSCR, C19orf73, SGF29, MVK, GALK1, FAM167B, FBLN1, CCDC124, COQ8B, PACC1, DHRS12, NAPRT, THAP4, TP53, SLC38A5, RPL35, EIF3G, NUBP2, COQ4, MIF4GD, C2orf81, HSF1, TMEM98, UBE2J2, TRIR, PRKCSH, SIGIRR, C14orf93, ETFB, CLN3, NOL12, UNG, LOXL1, IER3, ADRM1, SMDT1, MRPL53, PKN1, ZNF205, TMED9, TMUB1, LRRC75B, GFER, PAXX, C6orf47, SP5, ZNF768, DENND2A, HES6, TMEM88, PEX39, WNT7A, CLPP, GSTP1, SRSF9, CDK4, MRPS34, MRPS26, KRT10, TIMM29, MVB12A, METRNL, PROCR, MACROD1, ADORA2A, TYMS, TAF6L, EDEM2, TRAF4, ASMTL, MAN2B1, RAB5C, CPNE2, RELA, ORAI1, CD151, EMC8, IRF7, CHRNB1, PSMD9
Column: 12031_2015_641_MOESM9_ESM.xls-Sheet1-Module13

Genes (238): SP5, COA4, MVB12A, SIGIRR, C8orf82, CUEDC1, MIF4GD, C8orf58, ZFPM1, MVK, TYMS, POLD2, WTIP, CDC34, MAN2B1, RASSF1, EMC10, EEF1D, PDLIM4, GALK1, SLC27A3, CCDC124, SNRPB, BRMS1, PFN1, MPLKIP, CMTM3, USF2, ADORA2A, GSTP1, PFKL, RAMP2, SMAGP, TP53, THAP4, CARHSP1, SLX9, TMEM88, NOP53, RPS15, SOX15, GTPBP6, TAX1BP3, CLN3, CSPG5, UBALD2, SOX7, MACROD1, PACC1, BOK, FPGS, TMEM98, INO80E, PUF60, CNPY3, PKN1, NFKBIL1, SOX3, TIMM44, TAF6L, PEMT, OGFOD3, ADRM1, UBXN1, THAP8, MPST, C6orf47, BCAT2, TMEM102, SGF29, NIBAN2, DNLZ, CLEC3B, ETFB, SUGP1, NTHL1, METRNL, LENG1, WDR86, SLC25A1, UBE2J2, MRPS26, EMC8, INO80B, CLPP, EIF3G, RAB3IL1, CDK4, SLC25A39, FAM167B, SH2B2, CPNE2, EMID1, RAB5C, TM9SF1, PRR14, APRT, CATSPERH, TMUB1, CLEC11A, EDEM2, MRPS34, CORO1B, ZMAT5, ZNF768, C11orf96, PAXX, TIMM29, WDR83, NME4, RPL28, CNN2, TUFM, PDLIM7, NODAL, PEX39, GLIS2, IER3, TRAF4, LRRC75B, WNT7A, TSSC4, MCRIP1, C19orf73, SRSF9, MBD3, TMED9, ZNF414, PPDPF, FAU, GPANK1, PIGU, DENND2A, COQ8B, PRKCSH, CD151, ZNF408, SLC39A1, CYBC1, RALY, UNG, MFNG, CCDC12, DHRS12, SEMA4B, SLC35B2, TCF15, CENPB, SYCE1L, IRF7, RAC1, ZNF703, HPDL, IGFBP4, DRD4, FAM234A, TEAD2, GNAI2, HES6, NAGLU, FADS2, FBLN1, ASMTL, TRIR, R3HCC1, PQBP1, COQ4, PROCR, NME3, LMAN2, RBM42, PRR5, ZNF787, CKS1B, ALYREF, SLC19A1, PSMD9, FLYWCH2, NAPRT, MAP2K2, MDFI, CD2BP2, THOC6, ACKR3, FAAP20, ASCL1, CENPX, NUBP2, SF3A2, RPL36, LOXL1, TIMM13, PTP4A3, PLEKHJ1, SMCO4, HAPLN3, SMDT1, RELA, NANOS3, C14orf93, SLC38A5, CADM4, ALKBH7, PLSCR3, SPATC1L, NANOS1, HEXIM2, RPL35, KRT10, FHL3, TALDO1, CDKN1C, DTYMK, PPP1R16A, OLFM2, TSPAN4, SNF8, HSF1, NECTIN2, TSPO, VKORC1, CCDC107, SLC43A3, ZNF205, GFER, PMF1, TBC1D10A, APH1A, HEMK1, ARL6IP6, DHRS1, YJU2, CARD10, HYAL2, TMEM120A, CHRNB1, MRPL53, BCL7C
Column: 12031_2015_641_MOESM9_ESM.xls-Sheet1-Unnamed_26

Genes (203): PCMTD1, TYW2, CLASP2, UBE2V2, DR1, TPM3, TXNDC16, CUL5, GTF2H3, ZNF770, NGLY1, RNMT, MAK16, MRPS10, CCSER2, RAB14, BCAS2, FBXO3, NNT, C2orf69, MIMS1, TBC1D23, ORC5, ATP13A3, GPALPP1, UBA5, YIPF5, SKIL, LPGAT1, SUDS3, AZI2, OLA1, GNAI1, ABHD10, CUL4B, RAB18, ZC3H8, RPAP3, SNAPC3, SC5D, UNC5D, MINDY3, SPCS3, VPS37A, LMBRD2, ACSL4, RAD1, KLHL4, STARD7, RAB2A, MZT1, VKORC1L1, TBCEL, DNAJC25, ZDBF2, GUF1, CCDC43, SLC35E3, KRAS, FNDC3A, CAMSAP2, SCO1, WDFY3, UBR3, DDX10, HSPA13, UBR7, CSRNP3, UTP23, KPNA3, COPS2, SLF1, WDR17, VMP1, OTUD6B, NAF1, ARHGEF12, BMAL2, TM9SF2, DNAL1, ANKRD13C, DMXL2, POLR3F, POT1, NRIP1, ATL2, TTC33, SNX2, GOSR1, THAP5, RANBP6, MORF4L2, WDR44, DNAJA1, NAA50, PDS5B, NBN, SLC36A4, TIPRL, APC, HMGCLL1, RAB11FIP2, TRNT1, RBM48, GNPNAT1, METTL4, LYSMD3, ADGRB3, BROX, EIF4E, DYNC1LI1, CHMP2B, OSBPL8, COG5, CCDC186, ABCE1, GOLT1B, UBE2K, STX12, RB1CC1, NDUFA5, BLOC1S6, HINT3, NKAIN2, ATP1B3, TAOK1, DCK, TMEM135, LAMTOR3, GULP1, GOLM2, SBNO1, CNOT7, USP33, SLC25A36, KPNA4, RABEP1, SNX16, HCFC2, GGNBP2, FAM135A, GOPC, ARL5A, RAB1A, POLK, MOB1B, KIF3A, GUCY1A2, PARP8, CCNYL1, TBC1D19, ARMC1, DNAJB6, RAB11A, RIOK3, PPP1CB, NCK1, MAP4K3, ANGEL2, ATAD1, DCUN1D1, PPP1R9A, FZD3, CCDC126, PRKAA1, CUL2, IPO7, DENND4A, RASGEF1B, RAB23, PRKG2, RABGAP1, TMEM196, SAMD8, STRAP, PPP2R2A, WDR12, DCAF17, MIER1, TRAPPC8, NUDT21, IREB2, TSN, NUFIP2, SEC23IP, APPL1, AGPAT5, TMEM237, DMXL1, VAMP4, CYRIB, TMEM263, DSTN, EIF1AX, ORC3, SAMHD1, TRIQK, PIKFYVE, HNRNPLL, SCAMP1, RAP1GDS1, ATP2C1, RRAGD
Column: 12031_2015_641_MOESM9_ESM.xls-Sheet1-Module14

Genes (207): ARMC1, WDR17, SAMHD1, DMXL2, STX12, OLA1, FNDC3A, KRAS, WDR44, TIPRL, C2orf69, KPNA3, HMGCLL1, DNAL1, SCAMP1, LPGAT1, CCNYL1, GPALPP1, HSPA13, DNAJB6, FZD3, MAK16, COG5, HINT3, RAD1, DNAJC25, ORC5, KIF3A, FAM135A, RABGAP1, UBA5, SEC23IP, IREB2, TBCEL, ZNF770, MINDY3, ACSL4, SLC35E3, ANKRD13C, MRPS10, GOLM2, DNAJA1, RAP1GDS1, MIMS1, ATP2C1, NRIP1, UTP23, STARD7, PPP1CB, TMEM237, SPCS3, UBE2G1, VPS37A, APPL1, UBR7, VMP1, RPAP3, WDR12, ZDBF2, GUF1, TRNT1, UBR3, MARCHF1, METTL4, B3GNT2, COPS2, RNMT, ADGRB3, CUL5, TMEM135, DCK, APC, GNAI1, BCAS2, POLK, TRAPPC8, ATL2, PRKG2, ATAD1, BLOC1S6, NGLY1, HCFC2, GULP1, TAOK1, RB1CC1, TBC1D19, RRAGD, ZC3H8, KPNA4, MAP4K3, RAB14, ABHD10, PARP8, EIF4E, YIPF5, MORF4L2, DENND10, EIF1AX, RIOK3, NAF1, ARL5A, CLASP2, SLF1, TSN, SBNO1, RASGEF1B, SLC36A4, RAB18, ATP1B3, RAB23, PCMTD1, LYSMD3, TYW2, KLHL4, DCAF17, STRAP, DR1, GOPC, MOB1B, RAB11FIP2, NKAIN2, RAB11A, SEPTIN11, OSBPL8, DDX10, ABCE1, TRIQK, DSTN, NUFIP2, NDUFA5, DYNC1LI1, UNC5D, CAMSAP2, GUCY1A2, TM9SF2, OTUD6B, ANGEL2, CYRIB, TBC1D23, TXNDC16, NCK1, CHMP2B, NAA50, GOSR1, VKORC1L1, GTF2H3, IPO7, RANBP6, PPP1R9A, SNX16, BROX, PRKAA1, ATP13A3, RAB2A, LMBRD2, MZT1, WDFY3, PDS5B, UBE2V2, SNAPC3, SAMD8, DENND4A, CCDC126, AZI2, CCDC186, UBE2K, TTC33, PIKFYVE, POT1, DCUN1D1, SNX2, SKIL, NNT, TMEM263, USP33, RBM48, SUDS3, TMEM196, CCDC43, ORC3, NBN, RABEP1, NUDT21, HNRNPLL, THAP5, ARHGEF12, POLR3F, PPP2R2A, VAMP4, SLC25A36, AGPAT5, CUL2, GOLT1B, RAB1A, MIER1, CUL4B, BMAL2, SC5D, TPM3, FBXO3, LAMTOR3, SCO1, CSRNP3, CCSER2, DMXL1, GNPNAT1, CNOT7
Column: 12031_2015_641_MOESM9_ESM.xls-Sheet1-Unnamed_28

Genes (330): TMEM87A, TMED10, AGA, FAM171B, NMD3, TOR1AIP1, LGR4, PARN, KRR1, FCGR3A, GBE1, HSPA4L, USP8, DNAJC7, EDIL3, C1GALT1, TMEM47, RNF141, PCYT1A, RAP1A, TMEM117, SLC30A1, CFAP126, PRRG1, KCTD6, TAF9B, LAPTM4B, TMTC3, ALG2, OSGIN2, BCKDHB, RIOX2, ACADSB, IKZF5, TRIM25, CEP83, CCDC25, ANO10, GMFB, TAX1BP1, FAM13C, HSPA1L, CALCRL, SNX9, RAB3IP, PLCL1, N4BP2L1, MAN2A1, FBXL4, SYAP1, TFRC, SH3BGRL, CCPG1, FBXL3, RCSD1, EVI5, RBBP7, TBC1D12, ZMPSTE24, LRRC8C, HSP90B1, NR3C1, LAMP2, DPY19L4, RAB21, NEMF, DIPK1A, LSAMP, ACER3, ADIPOR2, PEDS1-UBE2V1, SPOPL, CBR4, NEBL, BBS10, CD53, ELAPOR2, COPB2, JKAMP, SCRN3, FRMD6, DDAH1, MPHOSPH8, RAB22A, NTRK2, ARHGAP29, PTPRA, ZW10, NCAM2, TTLL7, AHCYL2, NDUFS1, PHACTR2, DIS3L, GPR37, SPRED1, NUDT12, SPTLC2, KLHL32, SLC35A5, NSRP1, TMCC3, TMED7, DLAT, BHLHE41, NXPH1, SESN3, PLS3, GREM1, RASSF8, PER3, IL1RAP, CLCC1, GALNT13, LUZP2, UFL1, ACBD5, CEPT1, WASF3, PDE1C, GTF3C3, TENT2, IPO8, PTPRG, ITGAV, PIP4K2A, MCCC2, TAOK3, IL1B, MANEA, MEGF10, STX17, LANCL2, XPOT, ATL3, SCARB2, MMUT, SLC12A2, CD47, FAR1, TCAIM, CPOX, MTO1, TAPT1, SH3D19, ASAH1, TRIM44, ABCD2, SNX13, ENDOD1, TDP2, SWAP70, RAB5A, SEC23B, LIFR, FAN1, EFCAB14, TMC7, DNAJC21, USP46, C2orf42, GNPDA2, ERMP1, ANLN, ARHGAP5, ATXN3, HSD17B12, ZDHHC20, ABI1, GABRA2, PXK, GASK1B, TMEM106B, WASHC5, RABL3, DYNC1LI2, TWSG1, USP12, DNAJC3, PEX12, CAPZA1, ST8SIA6, CREB5, DGKG, PDGFRA, CCDC91, LHFPL3, TICAM2, MOB3B, PCSK6, DOCK10, PSMD12, MTRR, PALS1, ITGB8, TARS3, CAAP1, PCGF5, PABIR2, CDK6, CTSO, PTAR1, TLCD4, IFT54, GCLC, ANGPT1, DEPTOR, CNBP, CRYZ, WNK1, SLITRK2, ELOVL5, MYO1D, VAV3, ETF1, GALC, FEZ2, UBL3, PTK2, ARHGAP12, SGPP1, PDE4B, SPOCK3, ITCH, ACSL6, INPP4B, IFNAR1, DNAJC28, MLEC, CYP2U1, HSPA5, DLG1, BBX, ERAP1, RAP2C, MIMS2, RNF115, FUT8, NUDT9, MOSPD2, GABRG1, CMPK1, HACD3, ZNHIT6, BBS5, MAP3K5, ATF6, TMEM9B, GPATCH11, LRRC8D, STRN, TMED5, RASSF3, PTPDC1, PARVA, PCNP, GAB1, CYP7B1, JCAD, TMEM41B, LYPD6, CD164, TYW3, DUSP10, PNPLA8, YIPF6, LIPA, OGFRL1, MTARC2, ALDH3A2, CNTNAP4, ZRANB2, PPP6C, CALU, STK38L, CREB3L2, ELOVL7, GOLPH3L, CANX, TSLIG2, RALBP1, DEGS1, WWC2, SCP2, FBXL5, ABHD17B, ALCAM, DBT, TSPAN3, MAP9, PPM1B, ARAP2, PEX5L, SLU7, MKLN1, LEPR, ARHGEF6, CFAP418, TSLIG3A, RDH11, SYNJ2, SECISBP2L, ZEB1, QKI, HS2ST1, FBXW11, DNAJC24, CNTN2, CTNNA2, UEVLD, RNF103, FKBP14, ASPH, SEMA5A, KLHL5, TMEM38B, GLB1, CDYL, PDIA3, IL6ST, MAN1A2, GPATCH4, C21orf91, PLD5, SCD, ZFR, CROT, LONRF3, RPRD1A, LACC1
Column: 12031_2015_641_MOESM9_ESM.xls-Sheet1-Module15

Genes (331): TAX1BP1, PTK2, ACADSB, MAP9, ZRANB2, MOB3B, N4BP2L1, IL1RAP, DOCK10, LRRC8C, INPP4B, CRYZ, FBXW11, ABHD17B, RNF141, HSPA4L, USP8, PEX12, ZNHIT6, PTAR1, DPY19L4, RABL3, GTF3C3, ATL3, RALBP1, CNBP, SCP2, TMEM9B, FAR1, UBL3, GBE1, KLHL5, SWAP70, FAM13C, MAN1A2, TMED7, HSPA5, DNAJC24, HSP90B1, OSGIN2, TDP2, SYNJ2, ALDH3A2, MEGF10, SPRED1, FCGR3A, NTRK2, DDAH1, ELAPOR2, STRN, TMEM106B, ACBD5, WNK1, CYP2U1, JCAD, EDIL3, MAN2A1, TSLIG2, RAB5A, KLHL32, RASSF8, PABIR2, GPATCH11, PNPLA8, HSPA1L, PTPDC1, FAM171B, TMEM38B, PCSK6, IL1B, MAP3K5, FBXL4, SLU7, GPCPD1, STX17, PCYT1A, TFRC, TOR1AIP1, ITCH, HS2ST1, ETF1, MTRR, STK38L, TRIM25, PDIA3, SPOPL, CCDC25, ALCAM, PTPRG, AHCYL2, DBT, SCD, CD164, GPATCH4, VAV3, PIP4K2A, ACSL6, SEMA5A, MCCC2, PEDS1-UBE2V1, TMED10, IPO8, DYNC1LI2, PPP6C, RNF103, SLC30A1, CFAP126, CDK6, MTARC2, ERAP1, MPHOSPH8, ST8SIA6, TENT2, IL6ST, PTPRA, ARHGAP29, CDYL, PHACTR2, SNX9, FUT8, TTLL7, CNTNAP4, GABRA2, SCRN3, LRRC8D, SLC12A2, ERMP1, ATXN3, SPTLC2, CALU, IKZF5, ZFR, ZW10, GMFB, TMTC3, SLC35A5, LAMP2, WASF3, CROT, GPR37, XPOT, FRMD6, ABCD2, CBR4, TMEM87A, SECISBP2L, GNPDA2, LUZP2, EVI5, NR3C1, SPOCK3, PLCL1, CREB5, C2orf42, TAF9B, LIFR, PDE4B, ASPH, ADIPOR2, TRIM44, AGA, SNX13, GASK1B, GALC, PCNP, PDGFRA, TARS3, SLITRK2, TAOK3, FAN1, PER3, MMUT, DEPTOR, GAB1, CNTN2, DIPK1A, C1GALT1, UEVLD, YIPF6, CAPZA1, CHMP3, GLB1, PARN, CCDC91, C21orf91, ARHGEF6, PCGF5, LACC1, ITGAV, ANO10, RAB3IP, SH3D19, DLAT, GALNT13, CAAP1, ANLN, PRRG1, DUSP10, PARVA, TMEM47, CD53, TCAIM, MKLN1, MANEA, JKAMP, UFL1, TMEM117, WWC2, SCARB2, LAPTM4B, HACD3, PSMD12, HSD17B12, TMC7, ATF6, DIS3L, CMPK1, PDE1C, ZDHHC20, PPM1B, MOSPD2, BCKDHB, DNAJC28, TLCD4, RPRD1A, TMEM41B, IFNAR1, LGR4, LSAMP, OGFRL1, LEPR, ANGPT1, RAB22A, DGKG, SGPP1, SEC23B, ZMPSTE24, DNAJC3, NMD3, CEP83, TBC1D12, CPOX, IFT54, WASHC5, LONRF3, ARAP2, GABRG1, NSRP1, ABI1, PALS1, RASSF3, SESN3, RCSD1, FEZ2, ENDOD1, MTO1, USP46, TSLIG3A, CYP7B1, PLD5, DLG1, ALG2, TYW3, KCTD6, GCLC, BBS10, NEBL, USP12, NEMF, LANCL2, DEGS1, FBXL3, TWSG1, LYPD6, RIOX2, PEX5L, NXPH1, LIPA, CREB3L2, CTNNA2, ELOVL7, TAPT1, KRR1, CANX, BBS5, ELOVL5, RAP1A, BHLHE41, EFCAB14, TSPAN3, ACER3, TICAM2, SH3BGRL, NUDT12, RDH11, MLEC, NCAM2, DNAJC7, GOLPH3L, HSP90AA1, SYAP1, LHFPL3, NDUFS1, CLCC1, FBXL5, CFAP418, ITGB8, MIMS2, ARHGAP12, QKI, GCOM1, RAP2C, PXK, ASAH1, FKBP14, BBX, PLS3, TMED5, CEPT1, MYO1D, RAB21, ARHGAP5, CD47, TMCC3, RBBP7, CALCRL, ZEB1, COPB2, GREM1, NUDT9, DNAJC21
Column: 12031_2015_641_MOESM9_ESM.xls-Sheet1-Unnamed_30

Paper: PMC4644211 (part 6 of 11)
